Paper: PMC3606436 (part 2 of 2)
Gene lists read by software from the paper's tables and supplementary files (Rummagene). Names were converted to human gene symbols, whatever the organism studied; row order is not kept.

Column: 1687-4153-2013-3-S2.xlsx-Combine_text_miarray-Unnamed_0
Genes (2053): PLCB1, NR4A1, CASP8, NR0B2, GRIN1, MAPK4, PIAS1, CHIC2, BRCA1, ALB, CELSR2, LIPA, CACNG1, DNAJC8, FKBP2, H2AZ1, ESR2, FOXO4, ACSL6, ACVR2A, CSNK1G3, HNRNPH1, KCNH2, SLC19A2, NFE2L2, PCK2, HSPA1A, SIN3A, LRP5, NCOA4, CHRM5, GTF2E2, BUB3, RNPS1, NUCLEOLIN, ID1, LMO2, PDGFB, CEP76, HNRNPL, COX7A2L, DOK2, ALDH1A1, SERPINE1, CDC23, EGF, FUS, FER, PRODH2, HMGA1, LAT, F9, TOP2B, EED, TAL1, BAIAP2, MC4R, SFN, POLR1E, CBFA2T3, GNB1, RPL31, CBFB, BMPR1B, CDH5, IPO5, KRT8, CDIPT, SERPINB2, H3-3A, KDR, CHRNE, CENPC, IGFBP2, MRAS, LTF, CD5, IPO7, JMJD1C, BCL6, ASH2L, EPCAM, CDK9, PDE1B, CCL2, GNAS, CD72, AGRP, DDOST, RANBP3, HMMR, CHAF1A, PANX1, TUBA1B, CISH, EPAS1, MTRR, LYN, GPRC5A, CACNA2D1, C6, GGCX, SOAT1, PLAT, IL11RA, PDE4D, PRKCZ, RAD54L, HOXB1, GRB14, BCL9, TAF1C, ACADL, PMM2, MBD1, IGFBP1, NUP107, GTF2F1, DCTN2, COL4A5, VKORC1, FLCN, CDCA8, ARHGAP45, CLASP1, SPTB, CXCL8, RPS27A, GP1BA, APBB3, APBB1, IRS2, HDAC6, PTGER2, RARA, EID1, BLM, BIRC5, SPDL1, SUMO4, ETS2, TAF1B, GRAP, CDH1, CACNA1E, PRNP, CDH7, CYP11A1, ASPH, IFNGR1, SNRK, DUSP9, FCGR3A, CCND1, IL20RA, CDKN2B, ADRB1, BMX, CTNNB1, TCF4, FAS, HOXA10, EPN1, CD44, PPARD, SEC62, CEP135, CGA, NR2C1, BMPR2, RXRA, COL11A1, COL11A2, CHD4, ERO1A, CTSL, PDE4C, CEBPE, GK, MMP13, SH2D2A, FGFR1, FRS3, CTBP2, MTR, GABRB3, ABI1, GRK6, ESR1, MAP3K1, CXCL11, PROC, NFKBIB, LAMB3, HLTF, JAK3, COPS2, HLA-A, NEUROG1, LPAR2, GRK1, ASPN, PCCB, DLG2, MAX, MAP3K5, CD74, RPL10A, CTSG, EZH2, FAIM, CFLAR, AKT3, GADD45A, PSMC5, APOBEC3G, CAMKK2, IL2, FN1, PRKAB1, CDON, DUSP5, ALG8, HDAC7, FAF1, FLT1, CDC37, GTF3A, DDX54, CCT4, LPXN, EPHA4, PDGFA, IGFBP7, MTHFR, GABARAP, AHR, KIF2C, CDC7, FYN, INS, ATP5F1A, IL1B, GAS6, SAR1B, KLF11, ANGPTL4, CDH6, SPTLC1, MYOG, G3BP2, ARRB1, HCLS1, HLA-DPA1, BCOR, TUBB2B, HTT, ASIC1, SMARCC2, ATR, PRKCH, CD79A, PTPN22, RPL12, ACVR1B, CSF3, ITGB3BP, CSK, CXCL1, ITGA10, CDYL, PARP1, DOCK1, CNTN1, NCBP2, CDK5R1, OAS1, GTF2E1, CRKL, TRIM33, ITGA6, CENPF, HNMT, ARID1A, ZAP70, CALML5, CACNA1C, CARF, ADA, HDAC5, ALMS1, GPR161, ACTN4, EFNB2, ACE2, NQO2, GTF3C5, GNLY, NR3C1, P4HA1, ALOX5AP, PPIA, HNRNPA0, SNCA, GK2, HMGCS1, LPAR3, INPP5E, NUP205, RPL29, SH3BP5, LDHA, APOL2, KCND2, CASK, MAGOH, CLIP1, IL18RAP, LAMB2, IKBKB, CCL16, CABIN1, SPHK1, HOXA9, ADRA1B, MMRN1, ITGB4, DNAJC3, COL3A1, NID1, MAL, IER3, ATF4, CD2BP2, KLRC1, KITLG, LAMA4, CDK7, OVGP1, RPS6KB1, NRXN1, MAP3K11, MITF, ASH1L, MAP4K2, PFDN4, TLR4, PON1, ANKRD1, LAMA1, PDE8A, CCNK, A2M, RXRG, INSR, DKC1, ABCA1, FGF18, TBCA, CTPS2, PTGER3, POU2F2, CENPI, CCT5, CYLD, CDKN3, AKAP8, CACNB2, HNRNPU, ACTB, PLAG1, PGR, DDX3X, NTSR2, PAFAH1B1, DAPK2, PDE8B, HLA-DRB3, PPP2R2B, PECAM1, PTGER4, DHX9, PTPN11, CCN1, GOLGA8B, TUBA1A, CA1, NUP133, XRCC3, FOXG1, SYN2, HMGB1, FYB1, GSTM1, CCNB1, BMI1, HOXA1, TMOD1, HNRNPD, RPL24, PDE3B, GSPT2, CHRNA2, PDLIM7, CYCS, SP1, PDGFRL, CACNB3, TCF3, LTA, CD8A, FOXO1, ID2, CACNA1I, NDEL1, CEP70, HNRNPF, CDS1, GNAT1, CHRNB2, ACTC1, ADAM9, KLF6, CALM1, SCNN1A, MALT1, HOXD4, NUP188, SRD5A3, KNG1, CTDSPL, CAMK2G, CALD1, ALG3, COL13A1, ASAP1, EGFR, SMPD2, GALNT12, ROCK1, GNA15, ITCH, SMAD4, SRPK1, EDN1, ABCC8, ERN1, MUTYH, CPT2, GRIP1, LDLRAP1, CDKN1A, CELSR3, SMARCA4, SLC12A2, WWOX, CD79B, ERBIN, ACTG1, ITGB1, IL15, LIPE, MAP4K3, ACTG2, CDKN2A, CDH4, HNRNPR, ALCAM, BMP8A, B3GAT3, CASP2, PLTP, GNAL, TUBB6, MDM2, GAB2, GABRB2, DDX23, KIF11, GNG13, TUBD1, DPM1, PCK1, APOA1, CELSR1, KMT2A, MAPKAPK2, CSF3R, GNAT2, CHRNB1, GMFB, HMGCS2, EIF4E, BGN, CCT8, PTGS2, GFAP, ELF4, IFNB1, NR4A3, DNAJB6, CAB39, CDH16, COL8A2, ATP1A1, CSRP1, ZBTB16, CTTN, COX5B, PDXK, IRS1, PICALM, HCK, CTLA4, PGF, MSC, PIK3CD, COL1A1, PPARGC1A, RPL23A, ACOX1, GNA12, SLC22A8, SELPLG, SHMT1, GLI1, CHD1L, RGL2, MAP3K8, FGF21, ERC1, HSPB1, APH1A, CD4, FLT3, AP2B1, PTPN12, B2M, ICAM1, SLC25A38, CRYAA, KCNN4, FADD, PFDN2, DNM2, HRG, GATA2, IL10, ANXA1, SCN9A, BRCA2, NGF, CHD8, BLNK, DEK, IMPDH1, ATP5F1B, HOXB8, FGF3, GNRHR, KCNMB1, CD81, ACVR1, ABL1, IL3RA, SMAD5, ALDH7A1, CD33, PCNT, KLC1, CNTN2, COL9A1, AKT1, ARHGDIB, NR1I2, PML, RNF111, AAAS, DSN1, RETREG1, KCNJ9, RPL13, GSK3A, NEUROD1, CYB5A, PRKACB, DAPK1, CENPT, CDC25A, TUBB4B, HTR2B, HOXA5, CDH22, FGF1, MAPK14, TUBA8, GNAI2, SCN4A, SHC2, SRD5A1, NLGN3, GAPDH, BCL2L1, HSPB8, RASGRP3, HDAC3, COL6A1, FZD2, NRIP1, GLI3, FRZB, EPX, MED14, DHFR, RAP2A, MED13, BRF1, TCF7L2, TRRAP, CCND2, NSMAF, COL4A3, LRP8, MPL, TSG101, PFDN1, AR, LRP2, STAT3, CACNG2, HSD17B2, CENPA, TSHR, CD3D, BMP4, OPRK1, EPOR, ASAH1, FHL2, ALAS2, RPL27A, BID, APH1B, EEF1D, COPS5, F8, SYK, BSCL2, TRDMT1, HCFC1, EHHADH, STK11, BCLAF1, SPARC, CD48, ITGA9, AP2M1, CEBPB, E2F4, CLASP2, ELMO1, E2F5, NUP155, KLK3, NUP93, COMP, CFTR, NQO1, ITGAE, ACTR2, CREB1, MAPK13, IFNGR2, PPP2CA, AHSA1, PDE7B, SLC29A1, KCNJ5, DYNLL1, CASP7, LAMC3, TLR2, PLAU, COL2A1, ALOX5, NR0B1, ATP6V1D, DUSP10, APC, BANF1, CDH11, SLA, KLK2, LDHB, MAPK9, GLMN, IFNG, TUBA1C, GATA4, CYP17A1, ALG6, CAPN1, CXCL13, CREB3L2, CD86, INPP5D, NUP85, CCL13, CENPM, CTBP1, IKZF1, CDC25B, ANGPT1, ETV3, SMAD2, ADIPOQ, FZD6, TYR, CAB39L, DAD1, CDC16, SFI1, CCNE1, CYP7A1, RASGRF1, COL15A1, DAP3, PADI4, MPZ, KNTC1, ACP5, SNW1, NFKBIA, IGF1, ADIPOR1, CYC1, ALDH1A2, TP53, ICAM2, NT5E, FASN, MCCC1, GSR, AMHR2, CHRNA3, PRKX, HSP90B1, VEGFD, PRLR, RPL36A, AKR1B1, GABBR2, PNLIP, PAK1, PAX6, PIK3R2, GRIN2C, NFKB1, HLA-DOB, CENPU, IL12RB2, MYH8, CLTA, CSE1L, FCER1A, COL17A1, CAV3, ADK, CRADD, GCK, CALCR, NOTCH1, CHRNA1, BBC3, TPO, CCND3, VEGFA, DHODH, ADA2, DLG4, GCGR, RFK, RUNX1, PPP2R5D, RSL24D1, PROZ, FGF13, IRF1, B4GALT1, ANXA2, ABAT, GNG12, GRIK3, CBLC, HTR6, SRP72, MYL3, DBI, SGMS1, PREB, PLCG2, KIFC1, MAP3K4, RPS6KA3, PDE4B, ACTL6A, MAPRE1, ETS1, C1QBP, GATAD2A, SRC, RNF19A, RHOA, MEIS2, NDE1, PARD3, COL6A3, KCNE4, NCOA2, GJD2, DOK3, ELF3, FLNA, BLK, TBCE, KRT7, SMAD7, FCMR, GTF2A1, AP2A2, MAPK10, NEB, NCK2, CA14, APPL1, JUP, CCL11, CSF1R, DHX38, RPL13A, FGF5, ISG20, LY86, FGG, LAMA3, DKK1, HRAS, ID4, GHR, GPT, IL4R, PPP1R15A, EFNA1, CYP4A22, HSD11B1, CLP1, FCER1G, IL13RA2, F3, RYR1, SHC1, MAP2K5, BCCIP, NFKB2, TICAM2, NEDD4L, CD37, IBTK, SLC7A11, SH3BP2, MC2R, FOXP3, CHI3L1, ARID4A, DAPP1, HBA1, TRIM24, IRF7, LRP6, GRK5, IL13, DPM3, CD40, CXCR4, FOXA2, CASP1, NCOA3, PI4KB, PLG, ITGB6, ASPM, MYL4, EP400, PPP4C, HOXB13, CDKAL1, SIGMAR1, RPL18, FLT4, HNRNPC, THRA, IRAK1, CACNA1B, FZD8, CACNA1A, AKT2, CD63, BTG2, LAX1, HSD17B1, BAX, EPHA3, CD83, HMGB2, GNG5, MED6, BACH1, PDGFC, MMP1, POU1F1, P4HB, NRAS, DUSP3, BIRC2, GTF3C4, MATK, OFD1, CAMK4, ERBB3, CD3G, JUN, SP3, ARG1, CHRND, GUCY1A2, LAMA2, EPB41L1, HDAC4, ELAVL1, CSN2, ADRA2B, PCCA, ERG, MATR3, RAPGEF2, F7, MAPK8IP3, DNMT1, GNA13, PRKD1, CLTC, MAPKAP1, HIF1A, CBX3, AVPR1B, BST1, ATP5F1C, CLIC1, AGAP2, BMP10, PDK1, CTSB, RETN, FZD10, PILRA, PRKCD, TBCB, CTPS1, SMO, EIF2S2, ACTR1A, CHEK2, ATF3, SSNA1, SIN3B, VDR, HLA-C, SCNN1B, ANAPC10, IL18R1, BMAL1, ETV6, SLC6A4, COL5A1, ATN1, MPI, CPT1B, RASA1, HGF, SLC2A4, NCOA6, EEF1A1, BDKRB2, ACE, NUMA1, MAPK1, MAPK8IP2, KIF18A, ACSL5, MRPL11, CTDSP2, SLC6A3, CEBPD, ALG9, IL15RA, COL4A2, IRF6, DRD5, CEP290, BSG, DFFB, CACNA1H, STAT5B, CD28, NR2F2, CAPN10, NUP153, CYTH1, EIF2AK3, FGF7, SEC23B, CLTB, GRIA2, COMT, RAPGEF1, BCL3, CTNNA1, MPDU1, CDC20, MGAT2, ATP2A1, ILK, NPM1, DNM1, CD38, CSTF1, GATA1, CACNA2D2, MAPK12, MBD4, FCGR3B, FGB, RIMS1, OPCML, LYPLA1, FAU, BRD8, TRIM27, CHD3, CRYZ, INCENP, GTF3C1, CCL18, AQP1, CA3, CAMK2B, IGF2BP2, RAC2, F13A1, ERBB2, EHBP1, CSNK1G2, NEDD4, HDAC1, MAP2K7, GTF2F2, DKK2, DYNC1H1, IDE, LSP1, CITED2, P2RX1, FBXW11, CAD, CACNA1S, HELLS, ALDH2, PROS1, CEACAM1, ENG, SLC35C1, ADRA1D, FMNL1, CYP11B1, LDLR, JAK2, CTCF, CDX2, MSH6, CPB2, GOLGA5, PIK3R3, ENPP1, GNAI1, PRKAG2, BAMBI, PPP1CA, PIM1, PDGFRA, ACACA, CCL8, CTNNA3, CD247, CHD9, CHRNB4, CHUK, DUSP14, MYH3, MSX1, CCL20, BRIP1, HNRNPA2B1, TUBB, HOXC8, PRKACA, IL5RA, SFPQ, ADCY8, CCN2, SSRP1, FASLG, GJA1, ADRA2A, ADORA2B, IL7R, SLC35A1, CSNK2A1, DOK4, FABP1, DCTN3, TYMS, CDH15, ME1, RAF1, INPP4B, CCL7, AREG, MAOA, EP300, FGF17, COL9A3, PFDN5, SMARCC1, AKAP11, IRAK3, LPP, SPARCL1, ITGB7, KPNA2, CSF1, MAP3K10, FABP3, BCL10, HNF4A, CASP4, BAG1, STMN1, P2RX4, EZR, HPRT1, SLC22A6, ARRB2, CDH17, NR3C2, CDK5, MS4A2, IL7, MMP14, CCDC6, GLRX5, EIF1AX, MMACHC, KPNB1, GRIN2B, CFL1, ITGA2, HMOX1, CASP9, TUBB3, KCNJ1, COX4I1, DAPK3, CHP2, CARD8, KIR2DL4, CCT3, INHA, NEK2, DUSP6, KIR2DL5A, EPS15, ELP1, HSF1, RAP1A, OPRL1, ACSL4, PGD, LDOC1, GNAQ, TAF11, DYNC1I2, ING2, RPL35, DBH, PHB1, MORF4L2, ETV1, PXN, TSC2, TCL1A, CEBPA, FGF8, BMP6, ACAP1, BAG4, ADAM15, CASP3, ACHE, CALR, BMPR1A, TNF, CYP2E1, CCL22, DRD4, RIN1, MCC, GRB10, DCN, GDF5, DRD2, SLC18A2, GRB7, RPL32, MINPP1, FGR, PRKCE, ADORA1, SEMA3F, TXNIP, FZD5, CPAP, GNAZ, ALPG, F11R, ADCY9, CHRM2, PIDD1, PIK3CB, HPGDS, NRBF2, ID3, IL2RA, LTK, ITGBL1, MMP2, PRKAA1, MLXIPL, APLP2, AFDN, GABBR1, RUNX1T1, DNAJA3, CASP10, HNRNPUL1, HSD11B2, B9D2, ARF6, FABP4, RPL26L1, CDH3, CAST, AMBP, CREB3L1, ARVCF, FLNB, CBL, KIF23, EGR1, PDE1A, NOTCH2, NFIC, PDE10A, ATP6AP2, GIPC1, RPL3, COX6B1, RPL17, BAD, CNTRL, DPYSL2, OLR1, LY96, COPS6, GLI2, LCP2, ARHGAP5, BCAP31, GABRB1, SMAD6, POLA2, IRF4, C3, KPNA3, POLR1D, HLA-DRB1, F2, EZH1, COG8, ADAM17, CIITA, APOB, PLAUR, GCKR, HIBCH, ELK1, EIF2S1, NUP98, ITGAV, COL5A2, NUP43, NCOR1, MCCC2, DUSP1, ARFGAP1, WFS1, ACSL1, BMP2, MLH1, TPK1, ASIP, FRS2, DES, NDC80, LAMC2, CSNK1A1, MAGED1, CYP1A1, MLC1, BMP1, ASAP2, ETF1, NTRK2, NOS1, CCNT1, IL23A, COL5A3, PCNA, CD69, RNMT, RIPK2, MAP2K4, BARD1, CCL4, CCNC, GNAT3, RARRES1, STAT5A, TCAP, CSNK1E, EEF1B2, NUP210, LIPC, LPL, FKBP5, ATF2, ATM, CBLB, APAF1, AKR1A1, CD2AP, MPO, RPL28, TLE5, HGS, PIK3C2B, GTF3C3, LIFR, NSD1, ARHGAP10, EWSR1, LPAR1, DCTN1, IL10RA, MAPK3, GCM1, CAMK2A, ACAA2, ARHGEF7, BUB1B, PRODH, IQGAP2, COG5, CSF2, S100A4, PRKCA, ABCC1, ADORA2A, CCT6A, CCR3, KLF5, HOXC4, PDPK1, CAMK2D, EFNA5, RAN, MED24, TERF1, CREBBP, ACTN1, MXI1, NTF3, JUND, IL6R, IL3, MAP3K7, ZFHX3, APOA2, DKK4, MLLT11, CSNK2B, PDGFD, KCNN3, GTF2IRD1, CETN2, IL1A, CRK, GNA11, MYC, ACOX2, KCNN2, LIMS1, ACTN3, RPL19, COX6A1, TNNC2, NUP214, BCL2A1, FGF23, GRIA4, LPO, EPHB4, HLA-DRA, IPO8, ATP2A2, KIF5A, NLK, EFS, LBP, CEP57, GRSF1, COX7C, APBB2, RET, CA4, MIS12, ATP4A, ACADM, CD70, DDR1, MICALL1, EBI3, PAX8, CAV1, HNF1A, FGA, P2RX7, SUMO1, SCN2A, FBP1, CREM, ANTXR1, NR1I3, CKAP5, NRP2, CEP63, CX3CL1, IL2RG, KIR3DS1, PRKCI, CHRNA4, CEP55, COX7B, PTEN, CDK8, ACP1, GLRA2, ARR3, SET, SH2D4A, ADORA3, JAK1, CDH10, PALB2, LIMS2, DOK5, BTK, EPHA5, LNPEP, ACTA2, NUP62, CDH13, FKBP1A, CA12, GRB2, CLTCL1, HP, PARVB, NPAS2, AKR1D1, ANKZF1, KLKB1, CD36, GPR19, CDK4, BDNF, ADRB2, LAMC1, LZTS1, AGTR2, BIRC3, NF1, E2F3, CCT2, PPARG, INPP5B, NCAM1, GDNF, AHRR, PRKDC, GNAI3, RIPK1, KIF5C, GEMIN7, TUBB2A, RASGRP2, MAPK8IP1, CDK1, ATF1, RALGDS, GPC1, GLO1, GUCY1A1, ESRRG, HIPK1, BDKRB1, CEP192, E2F1, NCK1, STK17B, DNAL4, EIF2S3, SQSTM1, SMAD3, DCP1A, EXOC7, FGFR4, HTR1D, GIT1, RASA2, ATXN3, MAPK7, FGFR3, MTNR1A, RNASEL, ABCB7, GC, MEGF9, MPP2, APRT, RALA, KPNA1, HBP1, MYB, GMEB1, EIF3A, HNRNPA3, RPS6KA5, DLEC1, MTTP, NR4A2, MLH3, CDH18, PIK3R1, CD2, ELF1, STAT6, PBX1, EIF5B, CITED1, CENPE, RHOQ, AASDHPPT, NFATC3, LEF1, WNK1, NUP50, CTSD, COL4A6, PLK1, KRAS, CORO1A, HLA-DMA, CCT7, SMPD3, MSMB, GSN, MAD2L1, IRF5, TUBA4B, IGF1R, MMP9, PTPRC, IL1R1, GMFG, CXCL12, DUSP8, CREB3, MED1, THRAP3, CTNND1, COL18A1, LRP1, FGF16, PPP2CB, HOXB7, DOCK2, CTNNA2, EFNB1, TUBA4A, CDK6, NFX1, TBK1, SRD5A2, CDC27, ITGB5, GNB5, SNU13, ANXA7, COL9A2, GNB2, CA2, ARHGEF6, PTGER1, MAT2A, GP6, TFAP2A, LGR4, HDAC2, SPI1, HMGCR, GRIN2A, MARK2, BAG3, ERBB4, CD7, PAWR, CRHBP, FEZ1, HHEX, EPO, KCNK1, NOX4, FKBP4, ITK, ADRB3, ADIPOR2, ACVRL1, GRK2, FZD9, IRF2, CBS, FGF9, MMP20, DDX5, MLF1, CD3E, ARHGEF12, MSH2, LSM2, FRAT1, JUNB, CHRD, ECD, PRKN, ELN, CSTF2, NEDD9, TOP2A, MYD88, GRIK2, PRKAB2, PTGS1, ACAT1, CXCR1, BCHE, RARG, SMPD1, SPP1, EEF2, LPA, NFATC1, COL8A1, FZD3, HIP1, MET, CYP27A1, KCNQ1, MAP2K1, PPP2R2D, NUAK1, GORASP2, CD14, MMUT, SETBP1, IL18, DUT, PRKAG1, GTF2B, ALG12, HNF1B, LMO4, EDNRB, NGFR, MMP3, LYL1, CCR9, HLA-E, BCR, IDH2, CCR5, MSR1, CD22, ITGA7, AQP2, KIFC3, MYBPC2, LMO1, G6PC2, NKX2-5, TIA1, COX6C, AURKA, ARHGEF2, CENPQ, FLI1, FOXO3, PTPRF, PLAGL1, CYP4A11, NUDC, RAPGEF4, IFNAR1, SRSF11, CA9, CDH12, HTR2A, ERCC6L, KIF2A, BAZ1B, RPL15, IL6, ADCY3, RPL36, ACSL3, MYL1, MSN, HOXD10, AQP7, GNA14, EPHA2, CILK1, PLCG1, CLU, PDE4A, DUSP7, RPL11, PRKAR2B, FOS, ATIC, APBA2, ARAF, APP, NR1H4, FOSL1, HDAC9, PPARA, NUP54, ANXA6, CDKN1B, TBCC, EIF2AK2, PSMB4, KLF1, CDKN2D, CD151, CAMKK1, CPT1A, ITGA5, ICAM3, ODF2, PPP2R5C, HSP90AB1, ALG11, ASGR2, ACACB, ALK, PC, GNG10, APOC3, PPP2R1A, AOC3, TOP1, DRD1, COL16A1, COL4A1, BIN2, SCN1A, GNG3, ABCB1, FMR1, GADD45B, CSNK2A2, HIPK2, CCNH, CAT, CA5A, HLA-DPB1, CD53, BMP15, LAT2, SMARCE1, ABCC2, PTK2, DISC1, TUBG1, PI4KA, DUSP4, CARM1, PTCH1, ICAM5, NCOR2, IQGAP1, LCK, AGTR1, MAPK6, MEIS1, SLC12A5, MEN1, AXIN1, ARID4B, AKAP9, CSF2RB, PTK2B, SLC2A2, PRKAR1A, INPPL1, COX5A, NR1H2, FGF22, APOH, AGER, PALLD, NRP1, EGR2, RPL8, MEF2C, COL1A2, MAP2K2, TNNC1, CPE, IKBKG, NOL3, COL10A1, FZD7, CCR2, ITGB8, CDAN1, CHL1, GDI2, CACNB1, AGRN, ITGA8, INSRR, COL6A2, ITGAM, FLNC, EPHB1, NSL1, RASIP1, BIN1, RPL35A, ACADSB, APOE, KCNMB3, RB1, CDC40, CHM, MAP2K6, CDH2, LAMA5, RALBP1, GSTP1, HSP90AA1, ETV4, ITGA3, HDAC11, NTRK1, KCNJ8, EPHB2, KAT6B, ATF5, CD55, GNG11, AIFM1, HLA-DQB1, COL7A1, LEP, RRAS2, ACAA1, PPM1A, ARHGAP1, LDB1, TLR1, CASP6, DYNLT1, FKBP3, NOS3, FZD4, STAT1, BGLAP, MTNR1B, COL14A1, IAPP, PTCH2, CD82, PCM1, PIK3CA, RPL23, CHRNA5, SLC6A2, HNRNPA1, HLA-DQA1, NUP37, AURKB, SQLE, DLC1, CALY, PPM1D, CCL5, CD19, FES, BMP7, SRSF1, KCNMA1, PIK3C2A, PMP22, MEF2A, IGF2R, GATA3, GRIN2D, HLCS, DAB2, COG7, FCGR2B, KLF9, AHSG, ITGB2, C2, IL21, KIT, SPOP, ANGPT4, PELP1, TSPO, RELA, GRK3, AGT, PLA2G4A, HLA-F, NR2F6, FGF2, CUL1, GSK3B, LTB, HSPA5, LEPR, ITGA4, PDGFRB, LAMB1, MAD1L1, DVL1, KCND3, SLC22A4, SH2B2, CCL21, CDK3, DUSP2, GEMIN4, ATRX, AFP, MOS, EPHA1, TANK, KIF15, IL6ST, RAPGEF3, F10, BCL2, ADH7, CA7, HNRNPK, PRKCB, SKIL, NR2F1, GUCY1B1, ICOS, PCSK1, FGFR2, MAOB, CDK2, CSPG4, EHD4, TGFBR2, HLA-DMB, KRT12, IL13RA1, CD52, CALCA, CD80, MAP2K3, KHDRBS1, DYRK1B, RB1CC1, G6PC1, CENPN, CTNNAL1, COG4, F11, IRF3, CP, CSNK1D, MAP4K4, FGF14, HTR1B, CCL14, RPL30, CHGA, P2RX5, CDH19, NPY, L1CAM, DVL3, AXL
